Paper: PMC6274173
Gene lists read by software from the paper's tables and supplementary files (Rummagene). Names were converted to human gene symbols, whatever the organism studied; row order is not kept.

Column: molecules-21-01424.nxml--Gene
Caption: Daejeon, Korea. The sequences of the primers used in this study are listed in **Table 3**  Sequences of primers used for real-time quantitative PCR analysisSREBP1cSREBP2PPARαCPT-1PEPCKG6PaseGKPPARγaP2LPLMCP-1TNF-αCYP1A2CYP2C11CYP3A1
Genes (8): CCL2 CYP1A2 FABP4 G6PC1 GK LPL PCK2 SREBF2
